Gene lists read by software from the paper's tables and supplementary files (Rummagene). Names were converted to human gene symbols, whatever the organism studied; row order is not kept.

Genes (63): CD44, CCR5, IGF1, CCR3, ACVR1, CDC37, TRADD, GRB2, FGF1, LIF, PDGFA, FOS, DPP4, TCF3, CCL7, KDR, IL2, ELSPBP1, FAS, PKP4, BMP7, ACVR2A, TAF1, JAK2, ADA, CANX, ERCC5, GTF2B, FGF7, SF3A3, FADD, PRDM2, CDC25A, EGF, CCL3, PSEN1, APP, BAX, U2AF1, TLX1, IFNAR1, CCL5, CXCR1, HFE, CCL24, TNFRSF8, C5, EBP, CD5, RBP1, MDM2, EPOR, NCK1, CDK2, CCR1, CNTF, TAF9, UBE2I, TNFSF14, EPO, EGFR, POLR2E, IL11
Column: 1471-2105-12-435-S2.XLSX-Plan1-Term_1_from_PESCADOR
Caption: abstracts were analysed by PESCADOR. Then, the PPIs from AIMed and PESCADOR (types 1, **2**)  Additional file 2Table S2: Detailed benchmark of PESCADOR on an instance level using the AIMed dataset. The data is arranged in rows for each PPI and by PMID. Columns are Term1 from AIMed and Term2 from AIMed for AIMed PPIs, why filtered out from AIMed, for AIMed PPIs that would not be included in the analysis (e.g. because they were duplicated), Term 1 from PESCADOR and Term 2 from PESCADOR for PESCADOR terms for PPIs, found in AIMed for whether the PPI was detected by AIMed, PESCADOR Type 1, Type 2, and Type 3 for whether the PPI was detected by PESCADOR in one of these levels (only strictest one is indicated), found by manual curation, indicating if the PPI is real according to our evaluation, evidence sentence indicates the sentence where the PPI could be found, note indicates extra explanations of our analysis, and cause of PESCADOR failure gives one of three reasons of why a true PPI detected by AIMed was not found by PESCADOR: NLProt fail, name not in dictionary, or sentence too complex  Click here for file

Genes (59): CCR3, CCL16, PTPRC, HSPA1A, FGFR2, NTRK1, EPO, FGFR1, CDK2, GRB2, IL4, PSEN1, SUMO1, ACVR1B, IL2, E2F1, IFNAR2, RAD51, TP53, CALR, U2AF2, WAS, SNX1, AKAP1, CD72, SNRPN, TFRC, EPOR, CDKN1B, IFI27, TNFRSF1A, MIP, NCF2, SHC1, TNFSF8, ARHGEF7, CDC25B, CCR8, GTF2B, CDK4, TAF7, PDGFC, RAF1, C9, TNFRSF6B, CCL7, EMP1, PSEN2, FGF2, JUN, ITIH4, IL6, RBP2, FLT1, CD4, SRC, TBP, DPP4, BMPR2
Column: 1471-2105-12-435-S2.XLSX-Plan1-Term_2_from_PESCADOR

Paper: PMC3228910
